Gene lists read by software from the paper's tables and supplementary files (Rummagene). Names were converted to human gene symbols, whatever the organism studied; row order is not kept.

Genes (200): ACKR3 ADM ADORA2B AK4 AKAP12 ALDOA ALDOB ALDOC AMPD3 ANGPTL4 ANKZF1 ANXA2 ATF3 ATP7A B3GALT6 B4GALNT2 BCAN BCL2 BGN BHLHE40 BNIP3L BRS3 BTG1 CA12 CASP6 CAV1 CAVIN1 CAVIN3 CCN1 CCN2 CCN5 CCNG2 CDKN1A CDKN1B CDKN1C CHST2 CHST3 CITED2 COL5A1 CP CSRP2 CXCR4 DCN DDIT3 DDIT4 DPYSL4 DTNA DUSP1 EDN2 EFNA1 EFNA3 EGFR ENO1 ENO2 ENO3 ERO1A ERRFI1 ETS1 EXT1 F3 FAM162A FBP1 FOS FOSL2 FOXO3 GAA GALK1 GAPDH GAPDHS GBE1 GCK GCNT2 GLRX GPC1 GPC3 GPC4 GPI GRHPR GYS1 HACL2 HAS1 HDLBP HEXA HK1 HK2 HMOX1 HOXB9 HS3ST1 HSPA5 IDS IER3 IGFBP1 IGFBP3 IL6 INHA IRS2 ISG20 JMJD6 JUN KDELR3 KDM3A KIF5A KLF6 KLF7 KLHL24 LALBA LARGE1 LDHA LDHC LOX LXN MAFF MAP3K1 MIF MT1E MT2A MXI1 MYH9 NAGK NCAN NDRG1 NDST1 NDST2 NEDD4L NFIL3 NOCT NR3C1 P4HA1 P4HA2 PAM PCK1 PDGFB PDK1 PDK3 PFKFB3 PFKL PFKP PGAM2 PGF PGK1 PGM1 PGM2 PHKG1 PIM1 PKLR PKP1 PLAC8 PLAUR PLIN2 PNRC1 PPARGC1A PPFIA4 PPP1R15A PPP1R3C PRDX5 PRKCA PYGM RBPJ RORA RRAGD S100A4 SAP30 SCARB1 SDC2 SDC3 SDC4 SELENBP1 SERPINE1 SIAH2 SLC25A1 SLC2A1 SLC2A3 SLC2A5 SLC37A4 SLC6A6 SRPX STBD1 STC1 STC2 SULT2B1 TES TGFB3 TGFBI TGM2 TIPARP TKTL1 TMEM45A TNFAIP3 TPBG TPD52 TPI1 TPST2 UGP2 VEGFA VHL VLDLR WSB1 XPNPEP1 ZFP36 ZNF292
Column: Table_1.xlsx-Sheet1-HALLMARK_HYPOXIA_Genes_up-regulated_in_response_to_low_oxygen_levels_hypoxia

Genes (563): A2ML1 ABAT ABCA13 ABCC11 ABCC8 ABLIM3 ACADSB ACE2 ACOX2 ACTL8 ADAMTS15 ADAMTS19 ADCY1 AFF3 AGR2 AGR3 AGTR1 AKR1B15 AKR1E2 AKR7A3 AMTN ANKRD30A ANKRD30B ANXA9 APOF AQP5 AR ARL9 ART3 ASCL1 ATP10B ATP13A5 ATP1A2 ATP1A4 AZU1 B3GNT3 B3GNT5 BAIAP3 BARX1 BBOX1 BCAS1 BCL11A BCL2 BMPR1B BPI BPIFB1 BPIFB2 C11orf86 C1QL2 C1QL4 C4A C4B C5AR2 C6orf15 C9orf152 CA12 CA6 CA9 CACNA1D CACNA1H CACNA2D2 CACNG1 CACNG4 CALML5 CAMKV CAPN13 CAPN8 CAPSL CASP14 CBX2 CCDC170 CCDC74A CCDC74B CCKBR CCL18 CCL7 CCNE1 CDC20B CDCA7 CDH19 CDH3 CEACAM5 CEACAM6 CELSR1 CFAP46 CFAP57 CFAP61 CFAP90 CGA CHAD CHI3L1 CHI3L2 CHODL CHRD CHRM1 CHRM3 CHST4 CHST8 CIB3 CLDN6 CLEC3A CLGN CLIC6 CLSTN2 CMBL CMYA5 CNGA1 CNGB1 CNNM1 COL9A1 COL9A3 CP CPA3 CPA4 CPB1 CPLX1 CR2 CRABP1 CRYAB CST2 CST4 CST5 CST9 CST9L CT83 CXCL1 CXCL5 CYP21A2 CYP27C1 CYP2A6 CYP2A7 CYP4B1 CYP4F11 CYP4F22 CYP4F8 CYP4X1 CYP4Z1 DACH1 DCDC1 DDC DDN DEFB1 DEFB132 DEGS2 DHRS2 DIO1 DKK1 DLX6 DMRT1 DMRTA2 DNAAF1 DNAAF3 DNAH5 DNAJC12 DNALI1 DNER DOK7 DPYSL5 DSC2 DSG1 DUSP9 DYNLRB2 EEF1A2 EFCAB12 EFCC1 ELF5 ELOVL2 EMX1 EN1 ENTPD8 ERBB4 ERICH3 ERICH5 ESR1 ESYT3 F7 FABP7 FAM135B FAM3D FAM47E FAM81B FBN3 FBP1 FDCSP FERMT1 FGF10 FGFBP1 FOLR1 FOXA1 FOXC1 FOXN1 FRMPD2 FSIP1 FUT3 FZD9 GABBR2 GABRE GABRP GABRQ GAL GAMT GATA3 GDF15 GFRA1 GFRA3 GJB3 GJB6 GLRA3 GLYATL2 GP2 GPR12 GPR139 GPR156 GPRIN2 GREB1 GREB1L GRIA2 GRIK3 GRPR GSDMC GSTA1 HAPLN3 HCAR1 HEPACAM2 HMGCS2 HORMAD1 HPDL HPN HPX HRCT1 HRK HS6ST3 HSD17B2 IGDCC3 IGF1R IGF2BP2 IGF2BP3 IGFALS IGSF23 IGSF9B IL12RB2 IL20 IL22RA2 IL6ST INA INPP4B INPP5J ISL2 IVL KBTBD12 KCNC2 KCND3 KCNE4 KCNG1 KCNH1 KCNJ11 KCNJ3 KCNK15 KCNK5 KCNN4 KCNQ4 KCNS1 KIF12 KIF1A KLHDC7A KLHDC9 KLK10 KLK5 KLK6 KLK7 KLK8 KRT16 KRT17 KRT37 KRT4 KRT5 KRT6A KRT6B KRT6C KRT81 KRT83 KRT9 LCN2 LCT LDLRAD1 LEMD1 LMX1B LONRF2 LPO LRFN2 LRG1 LRP2 LRRC17 LRRC26 LRRC31 LRRC46 LY6D LYPD6 LYPD6B MAG MAGEA4 MAGEB17 MAGEB4 MALRD1 MAPK4 MAPT MARCO MATN4 MCCD1 MDGA2 MIA MISP MKRN3 MLPH MMP1 MMP12 MMP20 MMP7 MS4A15 MS4A2 MS4A8 MSLN MSX2 MUC15 MUC16 MYB MYO18B MYRIP NAT1 NBPF4 NBPF6 NCAM2 NCAN NCBP2L NCCRP1 NEK10 NEURL1 NKAIN1 NKX1-2 NKX2-5 NME5 NMU NOSTRIN NOVA1 NPNT NPY1R NR2E1 NXNL2 NXPH1 NXPH3 OCA2 OGN OLAH ONECUT2 OPRK1 ORM2 PADI2 PARD6B PAX2 PCDH8 PCP2 PCSK1N PCSK4 PDZK1 PGLYRP2 PGLYRP4 PGR PHGDH PHGR1 PHYHD1 PI3 PIP PKP1 PLA2G4F PLCH1 PLEKHD1 PLIN5 PNMA3 POLR2F POTEI POU4F1 PPP1R14C PPP1R3C PRAME PRDM13 PRKAG3 PROM1 PRR15 PRSS3 PRSS33 PSAT1 PSORS1C2 PTCHD1 PTGER3 PTPRT PTX3 PVALB PYY RAB6C RAET1L RALGPS2 RARRES1 RASAL1 RASGEF1C RBM24 RCOR2 REEP1 REEP6 RERG RET RGMA RGR RGS11 RGS22 RHCG RIIAD1 RIMS4 RLBP1 ROBO2 ROPN1 ROPN1B RP1 RSPH1 RTN4RL1 S100A2 S100A7 S100A7A S100A8 S100A9 S100B SBSN SCEL SCGB1D2 SCGB2A2 SCN7A SCNN1A SCRG1 SCUBE1 SCUBE2 SEC14L4 SEMA3B SERPINA11 SERPINA5 SERPINA6 SERPINA9 SERPINB5 SEZ6L SFRP1 SH3GL3 SHC4 SIDT1 SIX3 SLC15A1 SLC16A6 SLC1A6 SLC25A48 SLC26A3 SLC26A9 SLC27A2 SLC2A14 SLC30A8 SLC34A2 SLC39A12 SLC39A6 SLC40A1 SLC44A4 SLC4A8 SLC6A11 SLC6A14 SLC6A15 SLC6A17 SLC6A2 SLC6A4 SLC7A13 SLC7A2 SLC7A4 SLC7A8 SLITRK6 SLPI SLURP1 SMC1B SMIM22 SMOC1 SNTN SORCS1 SOSTDC1 SOWAHA SOX11 SOX8 SPATA4 SPDEF SPEF1 SPINK4 SPMIP5 SPTBN4 SRMS SRSF12 ST8SIA6 STAC STAC2 STC2 STK32B STMND1 STRA8 SUSD3 SYBU SYT1 SYT17 SYT8 SYT9 SYTL5 TBC1D9 TEX15 TFF1 TFF3 TGM5 THPO THSD4 TLX1 TLX3 TMC3 TMC5 TMEM26 TMEM63C TMPRSS6 TMSB15A TOX3 TPRG1 TPSAB1 TPSB2 TPSG1 TRH TRIM29 TRIM58 TRPM8 TRPV6 TSPAN1 TTC36 TTC6 TTYH1 TUBA3D TUBA3E UBXN10 UGT2B15 UGT2B7 UGT8 ULBP1 ULBP3 UMOD VAV3 VAX1 VGLL1 VSTM2A WNK4 WNT6 ZFP57 ZG16B ZIC1 ZIC4 ZMYND10 ZNF552 ZNF695 ZNF703
Column: Table_7.csv--Unnamed_0

Genes (732): A1CF ABCA10 ABCA12 ABCA13 ABCC11 ABCC12 ABCC2 ABO ADAM29 ADAMTS8 ADCY1 ADD2 ADHFE1 ADRA2C ADRB1 AKR1B10 ALDH1L1 ALDH3A1 ALDH3B2 ALX4 AMBP AMN ANGPTL7 ANKRD29 ANKRD35 ANKRD7 ANXA8 ANXA8L1 AP3B2 AQP4 AR ARHGAP36 ARMCX4 ARTN ARX ASPHD1 ASPNAT ASTN1 ATP12A ATP13A4 ATP13A5 ATP6V1B1 AZU1 B4GALNT2 BCAN BCAS1 BCL11A BCL2 BDNF BEX1 BEX2 BIRC7 BMP5 BNC1 BPI BPIFB2 BSN C10orf90 C1QL2 C22orf23 C2CD4A C2orf72 C6orf141 C6orf15 C9orf152 CA11 CA3 CA6 CADM2 CAMP CAND2 CAPN13 CAPN6 CAPN9 CASC3 CASP14 CATSPERB CBLC CBX2 CCDC160 CCDC74B CCDC87 CCKBR CD164L2 CD1A CD1C CD1E CD207 CD24 CD300LG CDC6 CDH12 CDH19 CDH2 CDH20 CDHR3 CDK12 CDON CDRT4 CEACAM5 CEACAM6 CEACAM7 CEBPD CELF4 CELSR2 CERS1 CHGA CHGB CHI3L1 CHI3L2 CHODL CHRDL2 CHRM3 CHRNA1 CHRNB2 CHST4 CHST9 CIB3 CIDEA CIDEC CIMIP5 CIMIP6 CISD3 CITED1 CITED4 CLCA2 CLCA4 CLDN16 CLDN19 CLEC17A CLEC2L CLEC4F CLEC4G CLXN CMTM5 CMTM7 CNGA2 CNKSR2 CNR1 CNTNAP2 CNTNAP3 CNTNAP3B COL10A1 COL11A1 COL27A1 COL2A1 COL9A1 COLGALT2 CORIN CRAT CRB1 CRB2 CREB3L1 CREB3L4 CRHR1 CRIP3 CRISP3 CRISPLD1 CRYAB CRYM CSN3 CST9 CX3CR1 CXCL17 CXCL2 CYFIP2 CYP24A1 CYP39A1 DACH2 DACT2 DAPL1 DBNDD2 DCDC1 DCDC2 DCHS2 DCT DCX DDX25 DIRAS2 DLGAP1 DLL3 DLX6 DMBX1 DMD DMKN DMRTC2 DNAJC6 DNASE1L3 DNASE2B DNER DOC2A DOK7 DPY19L2 DQX1 DRD2 DSC3 DSG1 DSG3 DUSP15 DYDC1 DYDC2 EDAR EDN3 EFNB3 ELOVL2 EME1 EMILIN3 ENHO ENPP6 ENTREP1 EPGN EPHX4 EPN3 EPO EPYC ERBB2 ERICH3 ERICH5 ETV3L EXTL1 FA2H FABP6 FADS2 FAIM2 FAM107A FAM111B FAM131C FAM180B FAM181B FAT2 FBLL1 FBXL20 FBXO2 FCER1A FCGBP FCRLB FDCSP FERMT1 FFAR2 FGB FGF17 FGF2 FGF9 FGFBP1 FGFBP2 FGFR2 FGFR4 FIBCD1 FIGN FMO2 FOLR1 FOXA1 FOXC1 FOXC2 FREM2 FRMD3 FRMPD2 FUT3 FZD9 GABRP GAL3ST2 GALNT3 GALNT6 GAS2 GDAP1L1 GDF5 GFAP GGT1 GJB1 GLYAT GNAO1 GPR12 GPR160 GPRC5C GPRIN2 GPT GRB7 GREM1 GRIA1 GRIA2 GSDMB GSDMC GSTM2 HEPACAM HGD HHIPL2 HID1 HIF3A HMGCLL1 HOXB13 HOXC10 HOXC11 HPX HS3ST4 HS6ST3 IFNLR1 IGF2BP1 IGFBP1 IGSF1 IL1RAPL2 IL22RA1 IL27RA IL34 IL36R IRS2 IRX1 ISX ITGA7 ITGB6 ITGB8 IVL IYD JPH3 KBTBD12 KCNB1 KCNC2 KCND3 KCNE5 KCNH2 KCNH8 KCNIP1 KCNIP2 KCNJ16 KCNK1 KCNK3 KCNQ3 KCNQ5 KCNS1 KCTD14 KHDC1 KIF5A KIRREL2 KIT KLF15 KLHL29 KLHL32 KLK10 KLK11 KLK13 KLK14 KLK4 KLK6 KLK7 KMO KRT14 KRT15 KRT16 KRT17 KRT20 KRT23 KRT24 KRT31 KRT5 KRT6B KRT77 KRT79 KRTDAP KSR2 L3MBTL4 LAD1 LAMA3 LBP LCT LDLRAD1 LEFTY2 LEMD1 LEP LGR6 LHX1 LIN28A LINGO3 LRFN2 LRP2 LRRC15 LRRC26 LRRC31 LRRC3B LRRC3C LYPD4 MAGEB17 MAGEB4 MAGEC1 MAOA MAOB MAPK4 MAT1A MB MC5R MED1 MED12L MED24 MESP1 MFSD2A MFSD6L MGAM MIA MIEN1 MKX MMP1 MMP11 MMP13 MMP20 MMP24 MNX1 MOG MPPED1 MPPED2 MRAP MRAP2 MRGPRE MRGPRX3 MS4A18 MSI1 MSL1 MSMB MT1M MUC19 MUC21 MUCL1 MYBPC1 MYBPC2 MYOT MYOZ1 MYRFL N4BP2L1 NAGS NANOS1 NAT2 NBPF4 NBPF6 NCMAP NDP NDRG2 NEK10 NETO1 NEU4 NEUROD2 NGFR NKX2-2 NLGN1 NLRP5 NLRP6 NME5 NMUR1 NNAT NOVA1 NPAS3 NPM2 NPY NPY1R NPY5R NR1I2 NRG2 NRK NRTN NTF3 NTRK2 NTRK3 NUDT6 NUDT8 NWD2 NXNL2 NXPH1 NYAP1 OBSCN OCA2 OGDHL OLAH ONECUT2 OPRL1 ORMDL3 OSR1 OTOR OTP OVCH2 P2RY2 PACRG PADI1 PADI3 PAK3 PAX7 PAX9 PCDH8 PCOLCE2 PCSK1 PCSK1N PCSK6 PCYT1B PDE1C PDE6B PDK4 PDZK1 PEX5L PGAP3 PGBD5 PI15 PI16 PLA2G4D PLA2G4F PLD5 PLEKHG4 PLIN4 PLP1 PM20D2 PMAIP1 PNMT POF1B POLR2F PPP1R14A PPP1R14D PPP4R4 PRAC2 PRDM13 PRODH PRR15 PRR15L PRSS12 PRSS3 PRSS33 PRSS50 PRSS51 PRTFDC1 PSD2 PSMD3 PTCHD3 PTGFR PTGS2 PTPRZ1 PTX3 QPRT QRFPR RAB39B RASGEF1C RBM24 RBP7 REEP2 RERG RERGL RFX3 RGMA RGN RGR RGS6 RGS9 RIC3 RIIAD1 RIMS1 RIPPLY2 RLBP1 RLN2 RND1 RND2 RNF128 RNF150 RNF186 ROPN1 ROPN1B RPL19 RSPO4 RTN1 RUNDC3A RYR1 S100A1 S100A7 S100A7A S100A8 S100A9 S100B S100P SAA1 SAA2 SAA4 SACK1A SAMD11 SAMD5 SCARA5 SCD SCG3 SCGB1D2 SCGB2A1 SCGB2A2 SCML2 SCN3A SCN5A SCNN1G SCRG1 SCT SDK2 SDR16C5 SEC14L4 SEC14L5 SEMA6A SERHL2 SERPINA10 SERPINA12 SERPINA3 SERPINA6 SERPINB5 SERPINF2 SETBP1 SEZ6L SEZ6L2 SFRP1 SGK2 SGK3 SHC4 SHISA3 SIX1 SLC13A5 SLC16A11 SLC19A3 SLC25A18 SLC25A27 SLC27A6 SLC2A10 SLC38A4 SLC4A4 SLC52A1 SLC5A9 SLC6A15 SLC6A2 SLC7A3 SLC7A4 SLC9A2 SLCO1A2 SMYD1 SNAP25 SNAP91 SOHLH1 SORBS2 SORCS1 SOSTDC1 SOX11 SOX6 SOX8 SP6 SPATA6L SPDEF SPHKAP SPINK8 SPMIP8 SPRR3 SRCIN1 SRPK3 SRSF12 ST6GALNAC1 STAC STARD3 STC2 STK33 SULT2B1 SULT4A1 SUSD2 SUSD3 SYN1 SYN2 SYT16 TACR1 TAGLN3 TAS1R1 TBATA TBX10 TCAP TCEAL2 TCEAL5 TDRD1 TEKT2 TEX19 TEX22 TF TFCP2L1 TGFBR3 TLCD1 TM7SF2 TMCC2 TMEM101 TMEM139 TMEM210 TMEM45B TMEM71 TMEM86A TMIE TMPRSS11E TMPRSS3 TMPRSS4 TMPRSS5 TNMD TP53INP2 TPH1 TPPP2 TPRG1 TRABD2B TRIM7 TRIM9 TRNP1 TRPM6 TSLP TTC22 TTC34 TTLL10 TTLL2 TTLL9 TTYH1 UGT2B10 UGT2B11 UGT2B28 UGT8 UMODL1 UNC5A UNC80 UPP2 USP6 WDR17 WFDC2 WNK3 WNT2 WNT7B XIRP1 ZBTB16 ZBTB8B ZDHHC22 ZG16 ZIC2 ZIK1 ZNF157 ZNF439 ZNF483 ZNF488 ZNF667 ZP1 ZP2 ZSCAN1
Column: Table_9.csv--Unnamed_0

Genes (5): CD274 LGALS9 NECTIN3 PDCD1LG2 VSIR
Column: Table_12.xlsx-Table_S1-Unnamed_1

Genes (11): CD40 CD58 CD70 ICOSLG SLAMF1 TNFSF14 TNFSF15 TNFSF18 TNFSF4 TNFSF8 TNFSF9
Column: Table_12.xlsx-Table_S1-Unnamed_2

Genes (10): BACH2 BANK1 BLK BTLA CD79A CD79B FCRL1 FCRL3 HVCN1 RALGPS2
Column: Table_12.xlsx-Table_S1-Unnamed_3

Genes (259): BMP1 BMP10 BMP15 BMP2 BMP2K BMP3 BMP4 BMP5 BMP6 BMP7 BMP8A BMP8B BMPER BMPR1A BMPR1B BMPR2 CCL1 CCL11 CCL13 CCL14 CCL15 CCL16 CCL17 CCL18 CCL19 CCL2 CCL20 CCL21 CCL22 CCL23 CCL24 CCL25 CCL26 CCL27 CCL28 CCL3 CCL3L1 CCL3L3 CCL4 CCL4L1 CCL5 CCL7 CCL8 CCR1 CCR10 CCR2 CCR3 CCR4 CCR5 CCR6 CCR7 CCR8 CCR9 CCRL2 CSF1 CSF1R CSF2 CSF2RA CSF2RB CSF3 CSF3R CX3CL1 CX3CR1 CXCL1 CXCL10 CXCL11 CXCL12 CXCL13 CXCL14 CXCL16 CXCL17 CXCL2 CXCL3 CXCL5 CXCL6 CXCL8 CXCL9 CXCR1 CXCR2 CXCR3 CXCR4 CXCR5 CXCR6 EPO EPOR HACL2 IFNA1 IFNA10 IFNA13 IFNA14 IFNA16 IFNA17 IFNA2 IFNA21 IFNA4 IFNA5 IFNA6 IFNA7 IFNA8 IFNAR1 IFNAR2 IFNB1 IFNE IFNG IFNGR1 IFNGR2 IFNK IFNL1 IFNL2 IFNL3 IFNLR1 IFNW1 IL10 IL10RA IL10RB IL11 IL11RA IL12A IL12B IL12RB1 IL12RB2 IL13 IL13RA1 IL13RA2 IL15 IL15RA IL16 IL17A IL17B IL17C IL17D IL17F IL17RA IL17RB IL17RC IL17RD IL17RE IL17REL IL18 IL18BP IL18R1 IL18RAP IL19 IL1A IL1B IL1R1 IL1R2 IL1RAP IL1RAPL1 IL1RAPL2 IL1RN IL2 IL20 IL20RA IL20RB IL21 IL21R IL22 IL22RA1 IL22RA2 IL23A IL23R IL24 IL25 IL26 IL27 IL27RA IL2RA IL2RB IL2RG IL3 IL31 IL31RA IL32 IL33 IL33R IL34 IL36A IL36B IL36G IL36R IL36RN IL37 IL38 IL3RA IL4 IL4I1 IL4R IL5 IL5RA IL6 IL6R IL6ST IL7 IL7R IL9 IL9R ILDR1 ILDR2 ILF2 ILF3 ILK ILKAP NOCT TGFA TGFB1 TGFB1I1 TGFB2 TGFB3 TGFBI TGFBR1 TGFBR2 TGFBR3 TGFBRAP1 TIPE1 TIPE2 TIPE3 TNF TNFAIP1 TNFAIP2 TNFAIP3 TNFAIP6 TNFAIP8 TNFRSF10A TNFRSF10B TNFRSF10C TNFRSF10D TNFRSF11A TNFRSF11B TNFRSF12A TNFRSF13B TNFRSF13C TNFRSF14 TNFRSF17 TNFRSF18 TNFRSF19 TNFRSF1A TNFRSF1B TNFRSF21 TNFRSF25 TNFRSF4 TNFRSF6B TNFRSF8 TNFRSF9 TNFSF10 TNFSF11 TNFSF12 TNFSF12-TNFSF13 TNFSF13 TNFSF13B TNFSF14 TNFSF15 TNFSF18 TNFSF4 TNFSF8 TNFSF9 TPO XCL1 XCL2
Column: Table_12.xlsx-Table_S1-Unnamed_4

Genes (47): ADORA2A BTLA BTNL2 CD160 CD200 CD200R1 CD244 CD27 CD274 CD276 CD28 CD40 CD40LG CD44 CD48 CD70 CD80 CD86 CTLA4 HAVCR2 HHLA2 ICOS ICOSLG IDO1 IDO2 KIR3DL1 LAG3 LAIR1 LGALS9 NRP1 PDCD1 PDCD1LG2 TIGIT TMIGD2 TNFRSF14 TNFRSF18 TNFRSF25 TNFRSF4 TNFRSF8 TNFRSF9 TNFSF14 TNFSF15 TNFSF18 TNFSF4 TNFSF9 VSIR VTCN1
Column: Table_12.xlsx-Table_S1-Unnamed_6

Genes (20): HFE HLA-A HLA-B HLA-C HLA-DMA HLA-DMB HLA-DOA HLA-DOB HLA-DPA1 HLA-DPB1 HLA-DQA1 HLA-DQA2 HLA-DQB1 HLA-DQB2 HLA-DRA HLA-DRB1 HLA-DRB5 HLA-E HLA-F HLA-G
Column: Table_12.xlsx-Table_S1-Unnamed_9

Genes (15): CCL5 CD19 CD8B CXCL10 CXCL13 CXCL9 GNLY GZMB IFNG IL12A IL12B IRF1 PRF1 STAT1 TBX21
Column: Table_12.xlsx-Table_S1-Unnamed_11

Genes (9): CD68 CLEC5A CYBB FUCA1 GPNMB HS3ST2 LGMN MMP9 TM4SF19
Column: Table_12.xlsx-Table_S1-Unnamed_12

Genes (9): EVI2B HSD17B11 KDM6B MEGF9 MNDA NLRP12 PADI4 SELL TRANK1
Column: Table_12.xlsx-Table_S1-Unnamed_15

Genes (40): AIM2 ANXA1 BLNK BST2 CCND1 CD14 CD276 CD44 CXCL10 CXCL9 HMOX1 ICAM1 IFIT1 IFIT2 IFIT3 IFITM3 IL1RN IL33 ISG15 ITGA2 LGMN MMP7 MX1 MX2 NOX1 OAS1 OAS2 OAS3 PLA2G2A PLA2G2D PLAT PLAUR PPARG PTGES REL RETNLB SCARB1 TIRAP TLR2 TNFRSF12A
Column: Table_12.xlsx-Table_S1-Unnamed_17

Genes (10): CLEC4C CXCR3 GZMB IL3RA IRF7 IRF8 LILRA4 PHEX PLD4 PTCRA
Column: Table_12.xlsx-Table_S1-Unnamed_18

Genes (10): BTLA CD160 CD244 CD274 CTLA4 HAVCR2 LAG3 LAIR1 TIGIT VSIR
Column: Table_12.xlsx-Table_S1-Unnamed_19

Genes (13): CD2 CD226 CD27 CD28 CD40LG ICOS SLAMF1 TNFRSF18 TNFRSF25 TNFRSF4 TNFRSF8 TNFRSF9 TNFSF14
Column: Table_12.xlsx-Table_S1-Unnamed_20

Genes (8): CD38 CSF2 CTLA4 IFNG IL12RB2 LTA STAT4 TBX21
Column: Table_12.xlsx-Table_S1-Unnamed_23

Genes (6): CXCR6 GATA3 IL26 LAIR2 PMCH SMAD2
Column: Table_12.xlsx-Table_S1-Unnamed_24

Genes (119): ACAP1 ARHGAP15 ARHGAP25 ARHGAP30 ARHGAP9 CCL5 CCR2 CCR7 CD2 CD247 CD27 CD28 CD38 CD3D CD3E CD3G CD40 CD48 CD52 CD53 CD6 CD79A CD86 CD8A CFH CFHR1 CLEC2D CORO1A CSF2RB CST7 CYBB DOCK11 DOCK2 DOK2 EVI2B F5 FCRL3 FCRL5 FYB1 GIMAP4 GIMAP5 GIMAP6 GIMAP7 GLYR1 GPR171 GPR18 GPSM3 GZMK HCLS1 HCST ICOS IFFO1 IKZF1 IL10RA IL16 IL2RB IL2RG IL7R INPP5D IRF4 ITGA4 ITK ITM2C KLHL6 KLRD1 KLRK1 LAT LAX1 LCK LCP2 LILRB1 LPXN LY9 MAL MFNG MPEG1 MS4A1 MS4A6A MZB1 NCF4 NCKAP1L NLRC3 P2RY8 PAG1 PARVG PAX5 PIK3CD PLAC8 PLEK PRKCB PRKCQ PTPRC PTPRCAP PVRIG RIPOR2 SASH3 SELL SELPLG SH2D1A SIRPG SIT1 SLAMF1 SLAMF6 SPNS1 STAT4 STK10 TARP TBC1D10C TBX21 TCL1A THEMIS2 TIGIT TLR1 TNFRSF4 TRAF3IP3 TRAT1 VAMP5 XCL1 XCL2
Column: Table_12.xlsx-Table_S1-Unnamed_25

Genes (70): ACP5 ACSL4 ADAT2 ADPRH AHCYL1 ANKRD10 BATF BCL2L1 CADM1 CASP1 CCR8 CD177 CD274 CHRNA6 CHST2 CHST7 CSF1 CSF2RB CTLA4 CTSC ENTPD1 ERI1 ETV7 FKBP1A GCNT1 GRSF1 HS3ST3B1 HSDL2 HTATIP2 ICOS IKZF2 IL12RB2 IL1R1 IL1R2 IL21R JAK1 KSR1 LAPTM4B LAX1 LAYN LEPROT LIMA1 LTA LY75 MAGEH1 NAB1 NDFIP2 NETO2 NFAT5 NFE2L3 NPTN PTPRJ RNF145 RRAGB SLC35F2 SOCS2 SSH1 SSTR3 TFRC THADA TIGIT TMEM184C TMPRSS6 TMT1A TNFRSF18 TNFRSF4 TRAF3 VDR ZBTB38 ZNF282
Column: Table_12.xlsx-Table_S1-Unnamed_26

Genes (10): DDX4 IFIT1 IFIT2 IFIT3 IRF7 ISG20 MX1 MX2 RSAD2 TNFSF10
Column: Table_12.xlsx-Table_S1-Unnamed_27

Paper: PMC10946248
